Source: Rummagene, which extracts columns of genes from supplementary tables. Genes are given as human symbols even where the study used another organism, and not in the table's order.

Genes (10): VAX1, F5, SNAI1, SUPT20H, TRMT9B, PTPN1, PTGIS, ANKRD26, TNS3, SBSPON
Column: VMS3-9-1781.pdf-3-Unnamed_5

Paper: PMC10357240
